Gene lists read by software from the paper's tables and supplementary files (Rummagene). Names were converted to human gene symbols, whatever the organism studied; row order is not kept.

Genes (241): ACHE, ACSL3, ACSL4, ADA, ADH1A, ADH1B, ADH1C, ADORA1, ADORA2A, ADORA2B, ADRA1A, ADRA1B, ADRA1D, ADRA2A, ADRA2B, ADRA2C, ADRB1, ADRB2, ADRB3, AKR1C1, AKR1C2, AKR1D1, ALDH2, ALOX5, AMPD3, ANXA1, APLP1, AR, ATM, ATP1A1, BCHE, CACNA1G, CACNA1H, CALCA, CARTPT, CAT, CES1, CFTR, CHRM1, CHRM2, CHRM3, CHRNA10, CHRNA2, CHRNA7, CNR1, CNR2, COL27A1, COLQ, COX4I1, COX5A, COX5B, COX6A2, COX6B1, COX6C, COX7A1, COX7B, COX7C, COX8A, CSNK2A1, CX3CR1, CYP11B1, CYP11B2, CYP17A1, CYP19A1, DGKA, DLG4, DRD1, DRD2, EDNRA, ELOVL4, ESR1, ESR2, ESRRG, F12, F2, FABP6, FADS1, FADS2, FECH, FFAR1, GABRB2, GABRB3, GAMT, GATM, GLRA3, GPR27, GUCY1B1, HAL, HAP1, HARS1, HARS2, HDAC2, HDC, HNRNPK, HSPA5, HTR3A, IDNK, IKBKB, INS, ITPR1, ITPR2, ITPR3, IYD, KCNA1, KCNA10, KCNA2, KCNA3, KCNA4, KCNA5, KCNA6, KCNA7, KCNB1, KCNB2, KCNC1, KCNC2, KCNC3, KCND1, KCND2, KCND3, KCNE2, KCNK4, KCNQ1, LCT, MAOA, MAOB, MT-CO1, MT-CO2, MT-CO3, MTTP, NFKB1, NFKB2, NFKBIA, NPR1, NQO2, NR1H4, NR1I2, NR3C1, NR3C2, NT5E, OPRK1, PCK1, PDE10A, PDE11A, PDE1A, PDE1B, PDE1C, PDE2A, PDE3A, PDE3B, PDE4A, PDE4B, PDE4C, PDE4D, PDE5A, PDE6A, PDE6B, PDE6C, PDE7A, PDE7B, PDE8A, PDE8B, PDE9A, PGD, PGR, PHKG2, PIK3CA, PIK3CB, PIK3CD, PIK3R1, PLA2G1B, POLA2, PPARA, PPARD, PPARG, PPP2CA, PPP2CB, PRG3, PRKAA1, PRKAA2, PRKAB1, PRKAB2, PRKAG1, PRKAG2, PRKAG3, PRKCA, PRKCB, PRKCD, PRKDC, PRLR, PTGER1, PTGER2, PTGER3, PTGER4, PTGIS, PTGS1, PTGS2, RARA, RARB, RARG, RBP1, RINT1, RIPK1, RNASE1, RPS6KA3, RXRA, RXRB, RXRG, RYR1, S1PR5, SEC14L2, SEC14L3, SEC14L4, SERPINB7, SIRT1, SLC18A2, SLC38A3, SLC38A7, SLC6A2, SLC6A3, SLC6A4, SLC8A1, SOAT1, SOAT2, SRD5A1, SRD5A2, TAAR1, TACR2, TCAF1, TNF, TP53, TPO, TRPA1, TRPM8, TRPV1, TRPV3, TYR, VKORC1, VKORC1L1, WARS1, WARS2, WNT4
Column: 5569666.f1.docx-2-Symbol; 5569666.f1.docx-3-Symbol
Caption: Supplementary Table S1: The information of all ingredients of HSHP for coronary heart disease. Supplementary Table S2: Active ingredient parameters of HSHP. Supplementary Table S3: All genes of HSHP in the treatment of CHD. Supplementary Table S4: Compound-target pair information. Supplementary Table S5: Results of ligand-receptor protein molecular docking. Supplementary Table S6: signalling pathway in CHD  Click here for additional data file

Paper: PMC8651359
